Paper: PMC12319916
Gene lists read by software from the paper's tables and supplementary files (Rummagene). Names were converted to human gene symbols, whatever the organism studied; row order is not kept.

Column: jp5c03577.nxml-1-C_n
Genes (8): C5 MIEN1 C7 PLAC8 C6 POLR3H C12orf57 C9
